Paper: PMC9297641 (part 5 of 92)
Source: Rummagene, which extracts columns of genes from supplementary tables. Genes are given as human symbols even where the study used another organism, and not in the table's order.

Column: 12920_2022_1306_MOESM3_ESM.xlsx-GO_gene_sets_used_in_the_GSEA-Unnamed_40
Caption: Additional file 3. GO and KEGG gene sets used in the GSEA
Genes (2461): TMEM107, ERF, DARS2, PGM3, UHMK1, DAPK1, SSH2, WNT7A, SNX6, PSMC1, PLD3, B3GALNT2, CTSH, C1QBP, TBC1D10C, SHH, PAQR3, CFL1, RPL15, SLC11A1, PPP2CA, RPS6KB1, EXO1, SEMA4A, MMP28, KIT, HLA-DQB1, YIPF1, COL14A1, APOBEC3B, NCK1, UCN, ANGPT2, HDAC1, RAB18, WDFY3, EIF2S3, EPGN, MAD2L1, INSR, ALDH18A1, RNF113A, HGF, ERBB4, SPHK2, MPO, ADA, TLR4, PIK3R3, CHEK2, NOG, REN, HTRA2, SLC25A42, NOC2L, P2RX4, HIPK2, ICAM1, ITPR3, STIL, FBXL13, PPOX, DMGDH, SIN3A, AK5, ELN, SEMA3E, PRDM9, GRK6, SAMD4A, GBA2, MOSPD2, RPL35, APAF1, ATXN2L, CXCL14, ACAT2, MLH3, SEC23A, AP3B1, CRB2, UNC13D, MAN1B1, DGCR2, CTNNB1, GREM1, F13A1, HADHB, KIR2DL4, PITX1, PTCH2, CHMP4B, TSPO, PDE9A, TARBP2, FGD4, SLC9A1, ACVR1, SUOX, NRL, UBE3A, MAPKAP1, STK10, ASAH1, FRAS1, STARD3NL, SCNN1B, DBI, HESX1, UBE2J2, RERE, HMGA1, CNOT3, ASPM, COL7A1, DKK1, IL5RA, TMEM25, DYNC2H1, FREM2, ESD, PSMA8, ANLN, PRKAR2A, TYROBP, PPM1A, GNA11, NFKB1, MKLN1, ZFP36L2, HOOK3, OR8J1, SFXN4, PTPN3, HYAL2, JUN, NPTN, LRRC15, NFIA, MSH4, GPI, HAX1, OR4D5, IGFBP3, NSFL1C, UGDH, WDR73, FCGR1A, ZIC2, SMPD1, SACS, APOA1, CIB1, NRG1, NDUFS2, FGF23, PPARGC1B, MYH3, BCL10, GSTM1, CXCL1, SLC44A1, TEX264, CTSK, SESN1, ACTL6A, MYL2, CTNNA2, MKKS, CSNK1D, CBX4, WNT11, PMFBP1, F2RL1, ELAVL1, B3GAT3, ECT2, ATP6V1E1, HLA-DOB, FSCN1, MRPS2, FABP2, EXOC1, PRTN3, SLC2A3, PXN, ZNF462, ALOX15B, SP1, PPAT, KLF15, COL17A1, DRD3, FADD, GNPTG, STAC3, TTC7A, CFH, CEP290, CRKL, DYNC2LI1, PSMD12, IAPP, SLC5A8, ATP2B4, POMT1, PTPRO, FUT7, DLX3, NDN, MYOT, TCF4, PCDH19, ARSG, KIF11, TMT1B, DDX10, HRH1, MAN2A1, TMEM67, NCF2, EIF2B5, UBE2V2, RPIA, EPS15L1, SETBP1, MTCH1, OBSL1, ENDOG, KRT7, RNF2, ALMS1, TUBD1, REST, USP21, MAP2K4, CYFIP1, NEFH, SYNPO, EZH2, C1R, CORO1C, XPO4, ATP1B1, NSUN4, SLC1A5, GSPT1, KCNK4, B4GALT5, CHST11, FMO2, GLDN, CEL, RTN2, VPS13B, DNAH1, PSMD1, CLEC5A, TRIP11, KISS1, MRPL2, MSH6, NTSR1, MDFI, COL4A1, SUV39H2, HSPA5, GABRP, GATA1, SATB2, MRPL46, YOD1, CYB5A, CLSTN1, TSPAN15, PNPLA2, NCOA1, WDR37, UCK2, FTO, PFN1, FZD9, GATA3, DBR1, HPGD, NNT, HEXB, SLMAP, NADSYN1, PRDM14, RIPK1, BLOC1S3, PKN1, RPS6KA6, GPS2, LIF, ITGA10, CLCF1, NKX2-6, ADORA2A, MSN, DYSF, ATP2A3, GRIK5, NDUFB10, HNF4A, RDH12, RPL12, SLC16A2, ACTB, CSHL1, GAPDH, RHOB, ATP2A2, TAF6, POFUT1, SPRED2, DYNLRB2, HLA-DMB, GPR156, RAB11B, VCP, PNKP, GSN, ZBTB16, CD79B, RAPSN, FGB, GPR137, BBS2, DCBLD2, KYNU, MYH10, NOTCH1, MIPEP, NDUFV1, E2F4, TBC1D24, MRPL55, RAB5C, ATP7A, APCS, SLC18A2, HOXA4, NOS3, PCGF1, PHOX2A, GOT2, CTBP1, SLC4A8, ITPA, FCHO2, MMP19, EPS8, RPL24, CSNK1G3, NCBP1, C6, LILRA3, CYP11B2, ZNF451, HLA-A, CDH23, CD19, BMPR1A, F2R, PSMB9, TRIP13, MRPL47, DNAAF11, EYA4, NDUFB3, ZFPM1, MTSS1, SLC25A22, ITGA1, PYCR2, STXBP4, CLN3, ANK1, TOE1, IL18, FLOT2, UBE2E1, ZBTB7B, MRPL38, SHD, SF3A3, HEY2, ATXN3, UBC, RAD18, RPS9, PLSCR1, PRPS1, PSMC6, RBMS1, TRAPPC6A, KCNJ8, LDAF1, RAB27B, ACTG2, RTN4, C12orf57, PGBD1, CUBN, CYP27A1, EGFR, PNPO, CCL5, ARHGEF6, RAC2, GALE, EIF4G1, PLEK2, CSK, JPH2, ABL1, DIP2B, WT1, CCDC69, NOS1, OXTR, SLC25A3, RPL31, BCOR, RPS6KA3, SPTBN4, ANGPT1, CENPM, METTL1, SELPLG, RP1L1, SNW1, WDR35, NLGN2, HPN, RIPK4, HDAC2, RBM28, SMARCB1, PLRG1, GAN, CX3CR1, ITGB4, RAB5A, CALM1, SLC2A1, IFT122, ADM, BRF1, COL9A1, TRIM25, MAGEL2, TRIM35, DNAJA1, GNPTAB, F12, STXBP2, BAG5, SYT9, PHB1, TGFBR2, CMKLR1, SEC24C, PLA2G3, BRPF3, TUBB, GIMAP1, A4GALT, CHRNA9, IFT172, DPY19L3, EFNB1, LDB1, HIRA, YWHAB, MAD2L2, DCHS1, TRAK2, ZC3H12A, ACAA1, ABCC1, DTWD2, PRKCE, PTPN22, MT1H, RAB3A, RAB13, CPAP, SRCAP, GNAQ, ACSL4, FNTA, LSM6, ACSL3, NUP62, PDE8B, HTR7, IRF1, ATIC, METTL3, GUF1, FANCM, KCNJ1, LGALS3, CLCN4, NUP85, TNFRSF13B, MPL, CCBE1, BAK1, POLA2, ASB14, LRRN1, VDR, UBE2H, SBF1, HCLS1, SAR1A, MAP1A, GATA2, SAV1, SLC26A6, KCNA3, SOD2, NFS1, CCNH, CD55, GPM6A, COL1A1, PGM1, KIF1B, MAP3K5, PRKAR1A, PDK1, IL18RAP, PRPF31, NDUFB6, SLC11A2, HPS6, FOXF1, CLCNKB, C1QC, PSMB4, HSP90AA1, PRSS3, HYCC1, SUMF1, TTN, NIPBL, MED18, ALAD, CHMP2B, ABCC3, MPZ, NEUROG1, OSBPL11, MGAT5, SCD, LIMS2, MOAP1, RPL26, PDGFB, SLC7A7, PDE6D, GOLPH3, SLC9A9, CHRNE, E2F7, CD200R1, SNAP29, HLA-DOA, RGL1, AKAP10, CTH, FBLN5, ISCU, USP8, POLR3A, RPS15A, DAB2, MITF, SKIC8, ATP6AP1, CTTN, DDIT3, POU2AF1, PES1, AQP9, DVL3, SLC26A11, WAC, GUCA1B, APP, ZC3HAV1, SAMD9, SDHD, RORA, SCNN1A, TNFSF4, NCK2, MAPK8, FSD1, PPP1R3A, PGK1, NDUFC1, LMO3, BSCL2, SPRED3, SUZ12, CANT1, ATP6V1B1, CTR9, IDH3B, IFT54, NR1H2, KRTAP10-6, KLHDC3, AP4B1, SYTL3, CNTNAP2, SFRP2, RCC2, PNPLA4, BSG, DMPK, NPC1L1, RPL34, PEX1, GOLGB1, CALR3, HAL, ARSA, ARID1A, ASH1L, WDR1, CD3D, PTX3, SYT11, ERLIN2, RAD51C, GNGT1, GATAD1, TRPV2, SEL1L, CLCN5, TSC2, LAMB2, NMNAT1, HEXIM2, ADAM17, VPS4A, IL27RA, SLC39A13, SPP1, LIPH, KCNN1, MRPL35, CNKSR2, PDE4D, NT5C2, TMEM87A, GSK3B, OR8K5, HOXD13, KLF4, CAMK4, PIK3CB, TREX1, WTIP, ESRRA, TNNT3, TNFSF18, IL6R, MGST1, PHKG2, USP33, HEG1, CRELD1, HECW2, DNMT3A, ATP6V1A, B2M, STK36, PMP22, CBS, ADRA2B, APCDD1, ETFA, LDOC1, KIF3B, MTRR, NBN, PTK6, PDGFRA, SMAD3, MFN2, ISL1, EPHB1, GABRA2, USH2A, TIMM22, IFT140, RANBP2, RNF111, STOM, GSTM3, SKIL, SRP54, CACNG8, IL1R1, LILRA5, GTPBP3, SIX3, SAMHD1, CKB, DPYSL2, ABCG5, FBXO4, SCO2, EDNRB, GPR101, AP1B1, PIK3R1, SLC4A1, TBX20, CLSTN3, RAD54B, AP4E1, RAB8A, SFTPC, MRPL4, PLK3, GDF5, JAM3, GPC3, USP22, LRIG2, PDE2A, MSTO1, C1S, NDUFB1, PROK2, PDZD11, IDE, ITGA2, USP18, CD81, ATP2B1, ITGA4, FYN, ACE2, B4GALT7, AIF1, DNAH7, CNOT1, DOCK5, COL8A2, FUT8, GCLM, IL4, RPA1, SEC24D, DLL1, TXNL4A, CHODL, SLC29A3, STRC, CXCR3, CAPN3, IQGAP2, DSG1, OXCT1, GDF9, FEN1, ORM2, GAD2, CTSE, CD36, ANTXR2, EVC2, NUP188, BDKRB2, ACTL6B, EGR3, GRIN2B, MBD3, SSH3, GHRL, ABCA1, DLAT, TTC12, TUBG2, ANTXR1, TBL2, AXIN1, CLK2, SREBF1, GTF2F1, PIK3CG, G6PD, PRPF19, PAX2, LAMA5, TBPL1, NRAS, PHKA2, MIB2, CMA1, CC2D1B, FLT4, SCN10A, KRTAP23-1, MID1, PLD4, RTEL1, STAT3, IFNA8, SLC16A11, NEDD9, CFB, INVS, RPS23, CYP2S1, SRF, B3GALT1, CTSS, DUSP10, PHF5A, DRC4, PLOD3, CD63, FAM3D, GCH1, NPM1, MVP, PPP1R14A, FRMPD4, ALB, PPP2R5C, SPAM1, GTF2H5, HOXA9, COL11A2, TIRAP, PRICKLE1, LAMP3, ACD, MAGED2, ZC3H3, UBE2C, DNASE1L3, BRSK2, CROCC, PHPT1, SHOX2, CLASP2, SLC7A6, UBAP1, LMOD1, PKD1, PLA2G4E, TIAM2, GAB2, MAGOH, TRAPPC1, COL4A2, ASCL1, NODAL, ABCD3, ATP7B, F11, BIN1, HSD17B1, PAX8, SMN1, LPIN1, ELOVL4, AGRN, PRKAA1, RPS13, PSMC4, FBN1, ATP6V0A2, ADSL, ARL3, SLC3A1, GNAI3, MDH2, SRI, GNAI2, DUSP22, LTBP3, GRB2, SIRT6, GJB3, OFD1, TFPI, KIF21A, CALM2, ARG1, MDK, CD86, LAMB3, NOTCH2, EXOSC9, ZNF644, NOLC1, RPS29, PDE6A, E2F1, DACT1, TMPRSS12, SLC25A19, CCL4, CHD4, CLCNKA, FKBP1A, PML, ALG12, SERTAD1, RNF183, HAO1, PRKCD, SRC, DAND5, NUDT18, MDM2, NSD1, GRIA2, MAPK11, IFNW1, GATA4, RAB11FIP5, FBXO9, ARF6, CCR2, HDAC9, EFEMP2, ALKBH8, ATF5, CYP51A1, RGS2, NEU1, RNF20, RPUSD1, GPRC5B, DYRK1A, OPN1SW, PDPK1, PHB2, MPP7, BACE1, LYN, ADORA2B, CPS1, PDE3A, RPP40, PIAS2, UHRF1, ELOVL1, ABCA4, IL33, DNMT3B, OTUD5, PSEN1, RAB4A, PTAFR, ALDH1A1, PLA2G4A, STYX, DHCR7, EIF2AK4, CALM3, KRIT1, WFDC3, PAXIP1, YY1, DCC, TLX2, PENK, E2F3, CYP8B1, LEO1, QPCT, ACADSB, TWIST1, CXXC1, UPB1, SYP, YIPF6, HOXA2, STOML2, ABCD1, HRAS, AMBP, POLH, ABCB1, CEP192, FOXC2, NDUFA13, HDAC4, AHR, PPP3CC, BAZ1B, CDK5R2, BRAF, TMEM98, TAC4, IFNA21, PDCD5, PPFIA4, TJP3, ABCB4, TAF4B, RUNX2, ANAPC11, ABRA, FANCG, CBX5, CD40, ANXA1, TAF1, SASH1, FHOD1, ARL6IP1, BDNF, CD28, GM2A, DLX2, PELO, SIX5, CTSD, ARHGAP21, NCKIPSD, SERPINB10, ZFAND2B, PDCL3, MLYCD, KCNMB1, PRRT2, ABHD6, IL31RA, TRAK1, AFF3, MYC, TERF2, BAZ2A, BRD4, ROCK1, TP53BP1, RRS1, CACNA1D, BST1, FANCA, DNASE1, UCP2, ATM, TGFB3, AFG3L2, LCK, CEACAM1, GMNN, ADAR, PPIB, MAP4K4, FGF1, ABCB6, ITGB1, GLI1, MEF2A, SFRP1, ECM1, C19orf12, AGA, MYOG, EXT1, PEX19, SLC33A1, ABHD12, NUDT16, SLC22A5, UBE2B, RANBP6, ATP2A1, PCSK9, B4GALT1, JAZF1, PCM1, EGLN1, FBP1, KCTD1, NPR2, ESRRB, SH2D1A, JAG1, RALA, HSD17B12, DIO3, AURKB, CLTCL1, AVIL, INPPL1, MID1IP1, GNB1, NUFIP1, CRK, ZNF148, CHD7, GALK1, MERTK, NHERF1, ANXA6, PACS2, RLBP1, PICK1, DCN, ANK3, SLC30A3, RPL4, EMP2, BNC1, TBX22, POLR2J, GATAD2A, PIK3R2, CDC73, ZMPSTE24, OTOG, XYLT1, MYO7A, ZNF268, CRH, PTS, GUCY2D, HDAC8, PTPN23, ZC3H14, SNX10, LPL, HBEGF, EPB41, KCNJ9, NDUFC2, RPL18A, RAC1, AIP, SLC12A5, CCND1, PPM1B, ATAD1, UBQLN2, CUL3, CAPN7, SKI, SUPT16H, LSM3, CRB1, SPINK9, SMCHD1, NSDHL, PHF1, IARS2, KIF22, KATNA1, CDT1, ITGA5, PAX4, CAT, RAB20, JUP, NLGN3, SPARCL1, OSBPL8, GABRA5, GDI1, NUF2, SYK, RPS26, KRTAP13-1, ATP8B1, STXBP1, MAK, FUCA1, IL1R2, ME2, ZFYVE19, SNRPN, POMC, SETDB2, DISP1, MEFV, POLR2D, ANKRD33, TNFSF12, ADCY4, PSMD9, IL7, PTPN9, MAP3K8, TNFAIP3, SLC12A2, ABCB7, HSPA4L, AXL, P2RX7, WASL, HCRT, KLRC4, UMOD, KLHL21, PIGV, CCR1, CNP, ZNF16, WWC1, MYD88, SMAD5, NR1H4, RNF40, RPS21, JAK2, MEN1, HBB, TRIM14, DAPK2, GRIK2, BMP7, SMARCC2, MAN2B1, RPL22, RNF13, NME7, RAB8B, BUB1, LIPE, GAS6, TREM2, ITGB2, DLX1, ATP1B3, CSNK2B, PLB1, CAMK2B, TSC1, PIGN, DSC2, NT5M, CCL21, NUP37, FBLN1, DOCK2, AP3S1, PKD2L2, CCR6, SLC6A2, HLA-DRB1, FH, GTF2IRD1, CASP8, MAPK14, GRN, PDXP, PRKACA, DNM2, SLC26A2, CNIH4, XBP1, FAM53A, CYP1B1, FRG1, DRD4, NVL, PAWR, CAPZA1, TOB2, FXYD6, PYHIN1, ACTG1, NR2E1, SLC8A2, HMBS, HSF1, ALOX5, LRRC38, HTR6, TNFSF13, SP100, IL17RD, IL21, BAX, ALOXE3, POU3F4, GOT1, FGFR3, CD1E, FLCN, PRDX5, CEP57, DNAL1, LHX4, JMJD1C, GRIN2A, CCR3, CASP3, PITX2, CREBBP, SCN5A, SCNN1G, FOLR1, CASQ1, ALG3, SNTA1, PDGFD, BMP6, CDCA5, HIF1A, AMD1, SIGLEC8, TMEM43, SULT6B1, DHX9, TDP1, COMMD9, NKAP, SMARCAL1, RAB6A, TRPM4, ZNFX1, KCNH2, KCNK1, SAMD9L, FOXK1, NR2F6, IFNA13, MEF2C, GSTZ1, RNASET2, UBR1, WDR81, LBR, PLA2G10, TBL1XR1, IRS2, TTL, SLC9A7, ST3GAL1, TOP2B, SERPIND1, POLR1A, BAP1, RC3H1, COPA, IFI16, GDNF, BUB3, PEX6, IL5, SOS2, PIAS4, GLRA1, GPD2, LGALS9, ATG5, PKD2, S100A9, CPT2, OPN5, CYP19A1, BRI3, ABCA3, ABCD4, PHEX, RUVBL1, FIGNL1, RIF1, PPARD, CPEB3, CTRC, IL6, MTIF2, PCK2, HSD17B4, FCN1, AGPS, POMT2, LZTFL1, NR1D1, WWOX, JAM2, MAP2K2, CLEC4G, ERCC5, PADI2, YES1, ARHGAP12, CUL5, FNTB, ZBTB7A, BMPR2, STX1A, SPTBN5, ELF4, WNK2, TNFSF15, IGF1, GABARAP, CBR3, SYCP3, SLC35A1, PPP1R12A, EDARADD, PRX, PPARA, RFX5, CDC14C, HSPB1, PRKCZ, CHST10, GSTO1, DRC2, HLA-DRB3, NDST4, KLK7, ZSWIM6, MCM3AP, TBX6, FLRT2, RB1CC1, LIMS1, FGF3, MLC1, RREB1, ELK1, PDHA1, RDH10, AMT, PEX11B, TPI1, LMNA, PKLR, CLDN1, NQO1, MID2, CAV3, COQ2, NUP43, CHMP4A, MBTPS2, MRPS21, PDHX, PPP1R10, IGF2R, LDHA, ESPL1, PTPN1, IL1B, PIGG, CCNI, HERC1, TBX15, CSTB, PTGER4, TMTC3, EEFSEC, ELOVL7, F11R, TRPM7, FKBP1B, SYNJ1, NETO2, TRPV5, POLR3H, IL7R, FADS2, FDPS, SCARB1, DHX33, RELN, CASP2, KIF14, ABCC9, CBLB, TSPAN6, KRT9, TMCO1, CYB5R1, TLK2, PEX5, IGFBP7, IGHMBP2, DEFA1, AP1G1, DBN1, DDB1, SCN9A, GTPBP2, GATA5, SLC25A13, DPY19L1, RAD21, RGS4, HLA-DPA1, TNIK, KCNK9, NGB, LRP1, HPRT1, MAP3K6, TMEM39B, MAD2L1BP, AKR1C3, KCNJ2, KIF5A, CDC42, ABHD3, MRPL44, CFTR, TACSTD2, ACTN4, ASXL1, HCN4, RBM15B, STOX1, FOLH1, PRR7, LTA, RRM2B, PER2, PIGY, GTF2B, DNAI2, PCNA, PPIA, TNF, CYP26B1, CTBP2, TRIM71, SPRY4, SRL, CREB1, IL10, FTL, IRF5, PLA2G6, TRAF3, TTC23, AP2B1, GRIN1, WRN, HUWE1, PKIG, NIN, CDKN2A, SNRPA1, RIGI, AMFR, GPRC5C, SNRPD2, DHX37, ATP1A1, PTPRC, CHAT, SMARCAD1, CSNK1E, RPL30, HBG1, EMD, BAD, CST7, SULT1E1, HK3, PSAT1, PLP1, PRELID1, MEGF10, RPL28, GBA1, PPP1CB, PPP3CA, GNAO1, PICALM, CYP1A1, TBP, POR, FANCB, CST4, CD46, RPS10, DAG1, PARP9, PNRC2, LGALS14, IVL, ARF1, RET, TMIE, PEX13, SERPING1, RFWD3, CD4, MAP2K1, COL19A1, EGF, PDC, PYCR1, PARD3B, CHD1, MTHFR, DLG3, MAP2K7, PLS1, CCDC22, CEP135, PARP1, SMAD2, VDAC1, BAG3, ARL5B, BLZF1, TAF10, HYLS1, ERCC2, RPA2, EGR1, MAPKBP1, HSPD1, CASP10, LRRC8E, POLR2B, SLC1A2, MDM4, GFI1, IRAK4, MTX2, SERPINH1, PPM1K, HBZ, LPIN2, TBCE, LYZ, ANGPTL6, MYLK2, CASP8AP2, TTC19, EPHA4, CDC42EP4, CIITA, NRGN, ROCK2, PPP1R3E, TINF2, SDHC, EGR2, MYCN, PDGFRB, RHOA, CENPE, IKBKG, FOXP3, BOLA2, DFFA, AUP1, PRF1, TGFB1, ATP1B2, EFNB2, HBA2, LEF1, PTPRN, ADORA1, PLEK, SMG1, RAD51, SECISBP2, PLK1, AGTR2, RPS19, CMTM6, AFF2, PEX10, RND1, TRAF6, NEDD4, ACACB, ANGPTL4, HOXD3, PSMC5, LYST, SERPINE2, BANF1, PTGS2, IL12RB1, MRPS16, PSMB6, SLFN13, BRIP1, LMBRD1, BET1L, MTA3, FOXC1, KLHL6, VPS13A, MYOCD, BBS4, BCL11B, DYNLT1, FOXJ1, CECR2, RAB23, ADAMTS10, PTN, NAPB, SERPINF1, LAMA3, INPP5E, SNF8, PIWIL4, CDC42EP1, DTX3L, KMO, RPS3, SMO, SYNE1, STMN1, IRS1, THBS1, FUS, ANKH, TFRC, OSTM1, TP53, CD1A, CCR5, MAP3K7, ENG, BECN1, LAMP2, INHBB, CSNK2A1, SLC20A2, FRMD4A, ECE1, POLR2I, FETUB, ACACA, LMAN2L, PGLYRP4, XPO1, STAMBP, BRCA1, CTDP1, SMPD2, CDKL3, GNAS, RASGRF1, SEC61A1, DMXL2, NUP107, PSMA1, S100A13, MLLT10, DFFB, OMD, P2RY6, CD79A, INCENP, MBD4, CDC23, ATP6V0A1, GTF2A2, FGA, MDFIC, PSMB8, CRHBP, DYM, RFC2, TAF7, PGLYRP3, ZNF335, PPARG, SLC7A5, RNF180, LACTB2, EP300, GLRX2, TLR2, SLC39A4, SEMA5A, INS, TUBB2B, MDGA1, PHKA1, CDKL5, MUSK, TTLL12, COLEC11, MYO5A, UNC119, RPL35A, AUTS2, ARHGAP26, COL4A3, DEAF1, SYT14, KIF5B, TBXAS1, LTF, SYNJ2BP, MAPK1, SLC9A4, TNFRSF1B, ADRA2C, MEGF8, GCSH, MYF6, OPA1, ALDOC, SUCLA2, IDH1, HBA1, KLHL22, SVIL, PTGES2, RUFY3, CUL7, UPF3B, ZDHHC17, ZNF205, P2RY12, ARHGAP27, CXCL5, CCNE2, AGGF1, PAN3, CCR7, PIK3R4, IDUA, PIK3CA, GALK2, GPR161, RTKN, HPS1, GART, RAB38, DSC1, RAB10, COL6A2, USP53, BGN, RBPJ, PLK4, SLC6A7, HAAO, ALG9, GP9, CTLA4, PLCB1, SYN2, COL11A1, LEPR, WDR43, VPS11, GFM2, OPRL1, PPP1R8, BRCA2, BTN3A2, NUP35, KIFC1, MTO1, SLC6A9, HLA-DPB1, RBPMS2, ZCWPW1, GNAT2, OXCT2, PHF8, ITGAM, CDKN1B, PGAP1, DYNC1I2, AKT1, IFT52, LRRK2, HMGA2, BTK, NIT2, MYB, ETHE1, MYO1B, NPHP3, TCIRG1, MYH11, NDST1, ATP8B4, GPC4, SOX4, CACNA1A, AGXT, SLC39A8, RPL36A, COL5A1, PSMB2, FGR, ADCY8, PHF12, ADD2, DPT, TKT, CIC, TBX21, FBXO22, TWIST2, PLTP, LAMA1, SLC24A2, FOXF2, ANKRD13C, APOA2, TACR3, MAST3, TNPO2, UCK1, ITPKB, DUSP6, TGFBR1, IL12A, DCLRE1C, MAPK3, USP28, ZAP70, WDR19, QDPR, SLC2A4, SYNE2, METTL4, KCNN2, EFTUD2, GPX4, DBNL, ATRX, SIPA1L3, CLASP1, APOC1, PTEN, AMHR2, STEAP3, ASNSD1, EPM2A, SIRT7, ERCC4, LTV1, CHMP4C, APEX1, FXYD3, SIRT1, CCR4, ITPR1, BID, SPARC, HADHA, LEP, PRMT1, LCE4A, UBE2D3, ALOX15, ADRA2A, TMOD3, CLDN16, TIFAB, TRPM2, FAS, PALLD, TAB3, MATR3, WTAP, CYP7A1, PMAIP1, SLC41A1, POLR2H, SMAD7, PAK1, POU4F1, PEX16, ERBB3, GDF3, MAPKAPK2, HOXB6, PIK3CD, RNF187, CUTC, PTPN11, XRCC2, COL10A1, GTF2I, CFAP418, MEIS2, MPV17, NLGN1, HMGB1, CNGA3, CPNE7, CD59, CD83, RB1, TRAIP, PNPLA8, LRP12, RARA, COX4I2, NTRK2, CSTF2, SCP2, NF2, MMP17, SDHA, HAPLN2, RAB42, BCL2L1, RAD54L, PCBP4, ALKBH1, GPR27, B3GALT4, FBN2, PRKCQ, LHX1, MAP2K5, ENPP1, COG4, ALOX12, CAV1, MTM1, ITGA7, SPN, FASN, ITGB3, CSF3R, INSC, IFNG, RNF138, MECP2, CETP, FGFRL1, PHGDH, SOS1, TRRAP, BCR, KCTD12, SFPQ, PRG4, RNASEH1, GNAL, NAB2, LRP6, CNBP, SLC39A14, TMEM127, ZFYVE27, OPN1MW, CFL2, PYCARD, PORCN, SERPINE1, RCC1, ARMC2, CRYBB2, CACNG4, TBCD, OPRM1, NME2, POLG2, TMEM37, NCSTN, DPYSL3, GALC, OTUD6B, VPS33B, DYNLL1, CYP2C18, NFE2L2, DAXX, IL2RB, XRCC3, CFI, PIN1, CA8, AP3D1, FGF20, PF4, SLAMF6, POMGNT1, CSNK1A1L, GLB1, NDEL1, CDK5RAP2, ADH4, NANS, EDAR, RIPK3, BCL6, MYOD1, FMO5, COL1A2, IL4R, MCOLN2, MAPKAPK5, PRKAR2B, SNX14, AQP2, TPK1, FANCC, TRNT1, PAX1, FBXO27, CEP55, LTBP1, DSCAM, STK38, MIDN, NLRP3, EXT2, DONSON, IPO4, XAB2, ITGA3, ARRB2, CLIC2, GABRD, STAU1, POGZ, ENPP7, PPBP, PTK7, TMEM115, MSH2, NPPA, ACTN2, PGLYRP2, NFKB2, RAB43, TNFRSF21, ATR, PPP1R15B, GPR137B, DGAT2, MAPK15, TMOD1, SP110, LIG4, RPS25, MBP, PINK1, PTPRS, KCNK5, HEXA, MAP1B, SMARCA4, ENTPD4, EDN1, SLC25A10, NDUFS1, CSH2, KLHDC8B, CD80, BANK1, ATP8A2, PPID, EREG, RIC3, ATP6V1B2, BIRC2, EDA, DES, ERCC6, NDUFA9, RIPK2, TRPC1, HTR2A, ZNF675, CTNS, EPHA3, DCLRE1A, KIF7, MLKL, METTL5, CNDP2, NUP160, POLR2K, TRIM32, CLEC7A, RNF43, NEK10, COL9A2, BOK, ACHE, ESPN, PLD1, COL2A1, RPS14, PCYT2, MYH7, SLC31A2, ERCC3, ACTA2, MSH3, MYH6, LSM14A, AQP1, CALR, CAMSAP1, IFNA14, EPHA10, KCNJ10, IFNA7, PIP5K1A, NAGS, RPL27, SURF1, GAS2L2, SMARCE1, TNNI2, U2AF2, KCNN3, PDGFA, AMOT, SQSTM1, PCDH18, GPSM2, BCL2, NOX4, FHL1, MPPE1, CPLX1, TRIP12, MRPS7, RUNX1, MAPT, MARK4, CA2, ABCG1, CNGB1, IRAK3, NDUFA1, JAK3, ERMAP, DDX6, PEX14, TULP3, SFXN2, OR51E2, CHST3, ITK, KLF5, SLC16A7, TMEM106B, GPX1, KLRK1, PTK2B, NDUFB11, DNAJB2, EXOSC6, SNCA, CYP27B1, CLCN3, SORL1, DDX20, SLC5A6, EPAS1, PPP2R1A, GP1BB, BMP2, CDK10, SWAP70, STAT1, DNAH5, SMAD4, HPX, NEFL, MAPK7, ALG1, PUM1, CFLAR, PRNP, CBX3, ALPL, ST6GALNAC5, DPP4, P2RY1, OSTF1, ALDH1A2, P2RX2, SLC15A4, WNT3, TYW2, RAB27A, MUC16, ATP10B, PEX3, NDUFA12, OCRL, ACSM3, VEGFA, FJX1, IRF4, SDHB, CRAT, HCK, HSPA2, ITIH1, MYLK, F8A3, CYBA, NUP88, FLNA, SPAST, SBDS, NEDD4L, FAM20C, SGPL1, IFRD1, ERCC8, C9orf72, NRP1, ATG4A, LAMP1, YWHAE, EWSR1, TRPV4, FOS, FANCD2, RRAS, CDKN1C, MAS1, LIPA, ARL13B, GLI3, HLA-C, NUP54, CCL27, RYR1, GTSE1, TMIGD2, TNFAIP8, OTUD4, SOCS5, TPRKB, GLA, C3AR1, C4A, STK11, TOR1A, GPR15LG, CACNA2D2, GPR35, DAAM2, HLA-E, BLK, GSTP1, BIRC3, IRF7, COX10, FCRL3, SLC4A4, CYP26C1, GLYATL1, KLHL20, PKHD1, PMM2, PROS1, MCM6, COL13A1, ACADVL, PARK7, SRY, HIP1, CXCL12, GCG, P2RX1, DHH, AUH, BMP5, ADIPOQ, PCCB, MAOA, THG1L, PAFAH1B1, BMAL1, LSM5, TPM3, ERCC1, HSPA8, ENTPD7, WFS1, TRAPPC4, ZBTB1, CHN1, CHD2, SELP, PLVAP, NCF1, SDC2, NUS1, APC, MMP1, NPTXR, TARDBP, KDR, SOD1, CAMK1D, NSUN2, SYT5, AKR1B1, HSPA1A, KCNG2, TLR9, NUP98, BACH2, SND1, UNC13A, KIAA0586, TTR, ADD1, CCL19, CCDC28B, CLEC12A, DKKL1, SNAP25, ITIH4, GOSR2, DYNC1H1, PAF1, NSUN3, CDAN1, PPP2R2B, DAZ2, RPGRIP1, DIAPH1, CD300A, DHODH, CBL, NTN1, COX15, AGPAT2, KIAA0753, GAS1, FBXL4, COX7B, TOM1L2, TAOK1, C4BPB, RIMS4, EPHB2, LRBA, TRIAP1, NAV3, SLC29A4, AURKA, KCNMA1
